Paper: PMC11179423 (part 1 of 2)
Source: Rummagene, which extracts columns of genes from supplementary tables. Genes are given as human symbols even where the study used another organism, and not in the table's order.

Column: mmc5.xlsx-DMRs_UndiffvsDiff-Unnamed_11
Genes (20): A1CF ABLIM1 ARHGAP6 ARID5B CFAP47 CNTNAP2 DACH2 DCDC1 DGAT2L6 DMD DROSHA HDAC1 IL1RAPL1 LINGO2 PIN4 PTCHD1 ROBO2 SAMD11 SRPX2 STAG2

Column: mmc5.xlsx-DMRs_Diffvs4C-Unnamed_11
Genes (1328): AADACL4 ABCA1 ABCA12 ABCA13 ABCB5 ABCC12 ABCC4 ABCC8 ABHD12 ABHD18 ABLIM1 ABLIM2 ABRACL ABRAXAS1 ABTB2 ABTB3 ACOXL ACSL3 ACSL4 ACTN1 ACVR1C ACYP2 ADAM12 ADAM22 ADAM29 ADAMTS16 ADAMTS18 ADAMTS20 ADAMTS6 ADAMTSL1 ADCY2 ADCYAP1R1 ADGRA3 ADGRF5 ADGRG5 ADGRG6 ADGRL2 ADGRL3 ADGRL4 ADGRV1 ADIPOQ ADK ADRA1A ADRA1B AEBP2 AFAP1L1 AFAP1L2 AGAP1 AGBL1 AGPAT3 AIG1 AJAP1 AK4 AKAP6 AKAP7 AKR1D1 ALDH7A1 ALK ALPK1 AMELY AMMECR1 AMPH ANGPTL5 ANK1 ANK2 ANK3 ANKDD1B ANKFN1 ANKRD13C ANKRD30BL ANKRD31 ANKRD33B ANKRD55 ANKS1A ANO10 ANO2 ANO3 ANO4 ANO6 ANOS1 ANTXRL ANXA13 ANXA2 AOAH AOPEP AP5M1 APBA1 APCDD1 APLN APOH APP ARAP2 ARFGEF3 ARHGAP18 ARHGAP21 ARHGAP22 ARHGAP25 ARHGAP26 ARHGAP42 ARHGAP6 ARHGEF10L ARHGEF26 ARHGEF28 ARHGEF3 ARID1B ARID4A ARID5B ARL15 ARL6IP5 ARMC12 ARMC3 ARMH4 ARRB1 ARRDC2 ARSB ARSF ARSG ARSK ARSL ASB11 ASB3 ASIC2 ASPH ASTN1 ASTN2 ATE1 ATG16L1 ATOH8 ATP10A ATP10B ATP2B3 ATP2C2 ATP5F1C ATP6V0D2 ATP8A2 ATP8B1 ATP9A ATRNL1 ATXN1 ATXN7L1 AUH AUTS2 B3GAT2 B3GNT2 BACE2 BACH2 BANK1 BANP BBS9 BCAS1 BCAT1 BCKDHB BCOR BEST3 BFSP2 BICC1 BIRC6 BMP3 BMPR1B BNC2 BNIP3L BPI BTBD16 BTBD9 BTK C12orf42 C13orf42 C14orf132 C1QTNF2 C1orf141 C1orf226 C1orf94 C3orf49 C5orf63 C6orf58 C9 CA5B CA8 CACHD1 CACNA1D CACNA1E CACNB2 CACNB4 CADM1 CADM2 CADPS2 CALN1 CAMK1D CAMK2A CAMKMT CAP2 CAPN13 CARMIL1 CARMIL3 CASK CAT CC2D2A CCBE1 CCDC149 CCDC171 CCDC178 CCDC192 CCDC198 CCN4 CCNG2 CCNJL CCSER1 CD247 CD36 CD44 CD5 CD5L CD80 CD82 CD8B2 CD99L2 CDC42BPB CDCA7L CDH11 CDH13 CDH18 CDH19 CDH2 CDH23 CDH8 CDHR3 CDIN1 CDK14 CDKAL1 CDS1 CDYL CELF2 CELF4 CEP135 CEP290 CERS6 CFAP47 CFAP61 CFHR2 CGNL1 CHD7 CHD9 CHODL CHRM3 CHST15 CHST8 CHSY3 CLCN4 CLCN5 CLDN16 CLIC5 CLMN CLNK CLRN2 CLRN3 CLSTN2 CLVS1 CMAS CMIP CMKLR1 CNTLN CNTN3 CNTNAP2 CNTNAP5 COBL COIL COL14A1 COL22A1 COL23A1 COL4A1 COL4A4 COL4A5 COL5A1 COL8A1 COPS8 COX10 COX7B2 CP CPS1 CRADD CREB5 CREBBP CRIM1 CRTAM CSGALNACT1 CSMD1 CSRNP3 CST11 CTIF CTNNA2 CTNNA3 CTNND2 CTSL CTSZ CTTNBP2 CUBN CUL3 CUX2 CXCL12 CYTIP DAAM2 DAB1 DACH1 DAP DAPK1 DCC DCDC1 DCLK1 DDHD1 DDR2 DDX10 DENND1A DEPTOR DGKB DGKD DGKG DGKI DGKK DGKQ DHDDS DHRS3 DIAPH2 DIAPH3 DISP1 DLC1 DLG2 DLGAP1 DMD DNAAF11 DNAH11 DNAH3 DNAH7 DNAH9 DNAJC1 DNAJC6 DNER DOCK1 DOCK10 DOCK11 DOCK2 DOCK4 DOCK5 DOK5 DOK6 DOT1L DPP10 DPP6 DPPA4 DPY19L2 DPYD DPYSL2 DPYSL3 DRAM1 DRD2 DRGX DROSHA DSCAM DST DTNA DUSP6 DYNC1I1 DYNC1I2 DYSF E2F7 EBF1 EBNA1BP2 EDARADD EDIL3 EEPD1 EFHC2 EFNA5 EGF EGFLAM EGR2 EHD3 EHHADH EIF3E EIF4E ELAPOR2 ELMO1 ELMOD1 ELOVL7 ENOX1 ENPEP EPB41L3 EPB41L4A EPHA1 EPHA4 EPHB1 EPS8 EQTN ERBB4 ERC2 ERG ERO1B ESR1 ESRRB ESRRG ETV6 EWSR1 EXOC4 EXT1 EYA2 F13A1 FAM107B FAM110B FAM120C FAM124A FAM13A FAM13C FAM149A FAM174B FAM3B FAM78B FAM91A1 FAM9B FANCM FAP FARP1 FARS2 FAT1 FAT3 FAXDC2 FBLN5 FBN2 FBXL17 FBXL7 FBXO36 FBXW8 FECH FER1L6 FGF12 FGF13 FGF14 FGF2 FGF5 FGF9 FGFR2 FGGY FHIP2A FHIT FHOD3 FIGN FMN2 FN1 FNDC3B FOCAD FOXB1 FOXN3 FOXP2 FREM1 FRMD3 FRMD4A FRMD4B FRMD6 FRMPD3 FRMPD4 FRY FRYL FSTL5 FTO FUT9 FYB2 GAB1 GABPA GABRB2 GABRG3 GALNT17 GALNT18 GALNT2 GALNT5 GAREM1 GAS7 GCNT1 GFRA1 GJA5 GLI3 GLIS3 GLRA2 GLT1D1 GLUL GMDS GNA14 GNAL GNG12 GNG4 GNGT1 GPC3 GPC5 GPC6 GPD2 GPHN GPM6B GPR158 GPR39 GPT2 GRAMD1B GRAMD1C GRHL2 GRIA1 GRID1 GRID2 GRIN2A GRIN3A GRIP1 GRM1 GRM5 GRM8 GSG1L GYPC HABP2 HAPLN1 HAVCR2 HCN1 HDAC9 HECW2 HEG1 HELB HEPHL1 HEXB HHAT HIPK2 HIVEP1 HIVEP3 HK1 HLF HMGA2 HNRNPA1L3 HOPX HPSE2 HS1BP3 HS3ST3B1 HS3ST4 HS6ST2 HSD17B4 HSPA12A HTRA1 IARS2 IFIH1 IGF1R IGF2BP3 IGF2R IGFBP2 IGSF3 IKZF1 IKZF2 IL13RA1 IL1R2 IL1RAP IL1RAPL1 IL1RAPL2 IL1RN INMT INSYN1 IQCJ-SCHIP1 IRAG1 IRAG2 IRAK3 IRF2 IRS1 ISM2 ITFG1 ITGA11 ITGA8 ITIH2 ITK ITPKB ITPKC JADE1 JAG1 JAK1 JAKMIP2 JAZF1 JCAD KALRN KANTR KAT2B KAZN KCNB2 KCND2 KCND3 KCNH5 KCNIP1 KCNIP4 KCNJ10 KCNJ15 KCNK1 KCNK10 KCNK17 KCNMA1 KCNN2 KCNQ3 KCNQ5 KCNU1 KDM4B KDM4C KDM5B KDSR KHDRBS2 KIAA0319 KIAA1217 KIAA1549L KIF16B KIF21A KIF6 KIN KIRREL3 KIT KLF12 KLF7 KLF9 KLHL1 KLHL13 KLHL14 KLHL2 KMO KRT84 L3MBTL3 L3MBTL4 LAMA1 LAMA2 LAMB3 LAMB4 LAMP3 LARGE1 LDB2 LDLRAD4 LEF1 LHFPL3 LHFPL6 LHX8 LIFR LIMCH1 LIN7A LINGO2 LIPA LMNTD1 LMOD3 LNP1 LNPEP LONP2 LPIN1 LPP LRAT LRCH1 LRFN2 LRGUK LRIG3 LRMDA LRP1B LRP2 LRRC4C LRRC7 LRRFIP1 LRRTM4 LSAMP LTBP1 LYN LYPD6 LYSMD2 LZTS1 MACROD2 MAGED1 MAGI1 MAGI2 MALL MAML2 MAML3 MAMLD1 MAOA MAOB MAP1B MAP3K13 MAP3K15 MAP3K21 MAP3K4 MAPK10 MAPK4 MAPRE2 MARCHF4 MAST4 MB21D2 MBD2 MBNL1 MBP MCC MCF2 MCPH1 MCTP1 MDFIC MDGA2 MECOM MED12 MED12L MEGF10 MEIS1 MERTK MET METTL15 MFHAS1 MGAM MGAT5 MGLL MGST1 MID1 MIER1 MKLN1 MLLT10 MLLT3 MME MMP7 MMP8 MOB1B MOXD1 MPP7 MPPED2 MPRIP MRPS35 MS4A2 MSI2 MSR1 MSRA MTHFD1L MTUS1 MTUS2 MX1 MYLK3 MYO10 MYO16 MYO18B MYO1E MYO3A MYO3B MYOF MYOG MYT1L NAALAD2 NAALADL2 NACC2 NALF1 NALF2 NAPG NAT1 NAT2 NAV2 NAV3 NBAS NCAM1 NCK2 NCKAP5 NCOA2 NCOA7 NCOR2 NCR2 NDRG1 NDST3 NDUFA10 NEBL NEDD4L NEK10 NELL1 NFATC2 NFIA NFIB NHS NHSL1 NIBAN1 NID2 NINL NIPA1 NKAIN2 NKAP NKD1 NLGN1 NLGN4X NLN NLRP5 NME7 NMRK1 NOS1 NPAS2 NPAS3 NR1H4 NR2E1 NR3C1 NR3C2 NR5A2 NRCAM NRDC NRG1 NRG3 NRP1 NRSN1 NRXN1 NRXN3 NSG1 NT5E NTM NTNG1 NTRK2 NTRK3 NUAK1 NUDT7 NWD2 NYX OCA2 ODAD2 ODC1 OPCML OPHN1 OR2H1 OR2I1 OR7C1 OSBPL10 OSBPL6 OVCH2 P3H2 PACRG PAG1 PAH PAK3 PAK5 PALLD PALM2AKAP2 PARD3 PARD3B PASD1 PBX1 PCDH11Y PCDH15 PCDH7 PCDH9 PCED1B PCLO PCNX2 PCSK2 PCSK5 PCTP PDE10A PDE11A PDE1C PDE4D PDGFD PDLIM5 PDSS2 PDZD2 PDZRN3 PDZRN4 PENK PEX5L PFKFB3 PFKP PHACTR1 PHACTR2 PHACTR3 PHEX PHF14 PHKA1 PHKA2 PID1 PIGN PIK3C2A PIK3R1 PIK3R5 PIP4K2A PIP5K1B PKD1L1 PKHD1 PKHD1L1 PKIA PKP1 PKP4 PLA2G4A PLA2G7 PLAC1 PLAGL1 PLCB1 PLCB4 PLCG2 PLD5 PLEKHA5 PLEKHG1 PLEKHG7 PLEKHM3 PLPP3 PLPP4 PLPPR1 PLPPR5 PLS3 PLSCR2 PLVAP PLXDC2 PLXNA2 PLXNA4 PLXNC1 PNPLA4 POC1B POLA1 POLR3B POU6F2 PPARGC1A PPEF1 PPEF2 PPFIBP1 PPFIBP2 PPM1H PPP2R2B PPP2R2C PRAG1 PRDM16 PRDM2 PRDM6 PRDX3 PRELP PRICKLE2 PRKCA PRKCB PRKCH PRKD1 PRKG1 PRKN PRKX PROM1 PROM2 PROX1 PRPS1 PRPS2 PRR16 PRRG3 PSAT1 PSD3 PTDSS1 PTGDR PTPN14 PTPRD PTPRE PTPRG PTPRO PTPRS PTPRT PUDP PUS7 PXDNL PXYLP1 RAB3C RAI14 RAI2 RAMP1 RANBP17 RANBP3L RAP1A RAPGEF4 RAPGEF5 RARB RASEF RASGRF2 RASGRP1 RASGRP3 RASSF3 RB1 RBFOX1 RBM10 RBM19 RBM20 RBPJ RCAN1 RCAN2 RCL1 RELL1 RELN RET RFTN1 RFX8 RGS17 RGS22 RGS6 RGS7 RGS9 RHOBTB1 RIMBP2 RIMS1 RIN2 RIN3 RIPK4 RMND1 RND3 RNF128 RNF144A RNF150 RNF152 RNF217 ROBO2 RORA RORB RP1 RP1L1 RPH3A RPL38 RPS6KA2 RSL1D1 RSPO2 RSRC1 RSU1 RTN1 RUFY3 RUNX2 RYK RYR2 RYR3 S100Z SALL4 SAMD12 SAMD3 SAMD4A SAMD5 SASH1 SCAI SCD5 SCEL SCFD1 SCIN SCN2A SCNN1B SCRN1 SDCCAG8 SDK1 SDSL SEL1L2 SEMA3A SEMA3C SEMA5B SEMA6D SENP2 SEPTIN14 SEPTIN6 SERINC5 SETBP1 SETD7 SFMBT2 SGCD SGCZ SGIP1 SGK1 SGMS1 SH3RF3 SH3TC1 SHANK2 SHISA6 SHISA9 SHROOM2 SHROOM3 SHROOM4 SIAH1 SIDT1 SIPA1L2 SIPA1L3 SKIC3 SKOR2 SLAMF8 SLC10A7 SLC12A1 SLC12A8 SLC13A1 SLC14A2 SLC15A2 SLC15A4 SLC16A12 SLC17A1 SLC17A5 SLC18B1 SLC19A3 SLC1A2 SLC1A6 SLC22A15 SLC23A2 SLC24A3 SLC25A13 SLC25A15 SLC25A27 SLC30A10 SLC35F1 SLC35F3 SLC35F4 SLC35G1 SLC37A3 SLC39A11 SLC44A1 SLC4A10 SLC4A4 SLC4A7 SLC7A13 SLC8A1 SLC9A7 SLCO2B1 SLCO3A1 SLCO5A1 SLIT2 SLIT3 SLITRK2 SLX4IP SMARCA2 SMCO4 SMOC2 SMYD2 SNTB1 SORBS2 SORCS1 SORCS2 SORL1 SOX5 SPAG16 SPHKAP SPIDR SPRY4 SPTA1 SPTB SRGAP2 SRPK2 SSBP2 SSPN ST18 ST3GAL1 ST3GAL6 ST6GAL1 ST6GAL2 ST6GALNAC3 ST7 STAB2 STARD13 STEAP1B STK24 STK31 STK32A STK32B STK35 STK39 STMN4 STON2 STS STX8 SUCLG2 SUGCT SULF1 SULF2 SUSD4 SV2C SVOPL SYN3 SYNDIG1 SYNE1 SYNPO2 SYT1 SYT13 SYT9 SYTL4 TAB3 TACC2 TAFA4 TAFA5 TANC1 TASP1 TBC1D1 TBC1D31 TBC1D8 TBL1X TBL1Y TBPL2 TCEAL2 TCERG1L TCF4 TCF7L1 TCF7L2 TDRD1 TDRD12 TEAD1 TENM2 TENM3 TENM4 TENT4A TET2 TEX29 TG TGFA TGFBR3 TGFBRAP1 TGIF1 THBD THSD7B TIAM2 TIMM21 TLE1 TLN2 TM4SF20 TMC7 TMEFF2 TMEM100 TMEM117 TMEM132C TMEM132D TMEM150C TMEM164 TMEM171 TMEM213 TMEM230 TMEM232 TMEM273 TMEM52B TMEM98 TMPRSS15 TMTC1 TMTC2 TMTC4 TNFRSF19 TNFSF13B TNIK TNKS TNN TNR TNS3 TOGARAM1 TOGARAM2 TOX TOX2 TOX3 TP63 TPD52 TPD52L1 TPK1 TPST1 TRABD2B TRAM2 TRAPPC9 TRHDE TRIM59 TRIM67 TRIM9 TRIO TRMT9B TRPC5 TRPM3 TRPM6 TSHZ1 TSHZ2 TSHZ3 TSPAN11 TSPAN15 TSPAN18 TSPAN5 TTC12 TTC39B TTC7A TTC7B TTI2 TTLL10 TTLL9 TTN TUBGCP5 TULP3 TUSC3 TXNDC16 TXNRD2 UBE2E2 UBE2G1 UBE3D UEVLD UGT3A2 UMODL1 UNC13C UNC5C UNC5D UNC79 UPP2 URB2 URI1 USP33 USP6NL UTRN VAMP8 VANGL1 VAT1L VAV3 VIT VPS13B VPS50 VSIG10 VTA1 VTI1A WDFY3 WDR45 WDR7 WDR76 WHRN WWC1 WWC3 WWOX WWTR1 XKR4 XKR6 XYLT1 YAP1 YIPF6 ZBTB2 ZBTB20 ZBTB7C ZC3H15 ZCCHC4 ZFAT ZFHX3 ZFPM2 ZMAT3 ZMAT4 ZMIZ1 ZNF157 ZNF217 ZNF28 ZNF366 ZNF385B ZNF385D ZNF423 ZNF521 ZNF532 ZNF536 ZNF608 ZNF675 ZNF697 ZNF704 ZNF827 ZNF831

Column: mmc5.xlsx-DMRs_Diffvs4C-Unnamed_13
Genes (155): ABCC12 ACTN1 ADGRF5 ADIPOQ ANKDD1B ANKRD55 ANO6 ANXA2 AP5M1 APOH ARHGAP26 ARHGEF10L ARID4A ARMC3 ARSL ATP10A ATP2C2 ATP6V0D2 B3GNT2 BTK C13orf42 C3orf49 CA5B CACNA1D CC2D2A CCDC149 CCDC198 CCN4 CCSER1 CD44 CDHR3 CFHR2 CHD7 CHN2 CLIC5 CNKSR3 CNTLN COL4A5 COPS8 CUL3 DCBLD2 DGKD DGKG DOCK2 DOCK4 DPPA4 DROSHA DST E2F7 ELOVL7 EPB41L3 EWSR1 EXOC6 FAM149A FAM174B FAM3B FAP FAXDC2 FBXO9 FGGY FOXB1 FRMD6 FYB2 GLI3 GPM6B GPR39 GRAMD1B IDO1 IL1R2 IRAG1 ITIH2 JAG1 JAKMIP2 KCNMA1 KIAA1217 L3MBTL3 L3MBTL4 LAMA4 LAMB4 LIFR LIX1 LNPEP LONP2 LRCH1 MAPK4 MEF2C MEIS1 MGST1 MMP28 MPRIP MTHFD1L MX1 MYO10 MYOG NID2 NKD1 NT5E ODAD2 OR2H1 OR2I1 OVCH2 P3H2 PCDHGC3 PCNX2 PDE8B PIK3R5 PIP4K2A PLCG2 PLEKHA2 POU5F1B PPEF2 PPFIBP1 PRDX3 PRELP PRKCH PROM2 PSD3 RIMBP2 RIN2 RIPPLY1 RND3 RNF152 S100Z SCFD1 SCYGR1 SGK1 SH3TC1 SIDT1 SIPA1L2 SKIC3 SLAMF8 SLC17A1 SLC25A27 SLC38A8 SLC4A7 SMARCA2 SORCS1 SRPK2 STAB2 STARD13 STK24 SULF1 SYNE1 TANC1 TBC1D1 TIMM21 TLE1 TMTC4 TTN TXNDC2 WWC1 WWOX ZBTB20 ZFAT ZNF532

Column: mmc5.xlsx-DMRs_4Cvs1C-Unnamed_11
Genes (866): AADACL4 ABCA1 ABCA13 ABLIM1 ABLIM2 ABRACL ABTB3 ACOXL ACSL4 ACSS1 ACVR1C ADAM12 ADAM19 ADAMTS14 ADAMTS16 ADAMTS19 ADAMTS6 ADAMTS8 ADAMTSL1 ADCY2 ADCY7 ADCYAP1R1 ADGRA3 ADGRF5 ADGRG5 ADGRL3 ADTRP AFAP1L1 AFAP1L2 AFF2 AFF3 AGPAT4 AGPS AJAP1 AKAP14 ALDH1L1 ALDH7A1 ALK AMPH ANAPC1 ANK1 ANK2 ANK3 ANKDD1B ANKS1B ANO2 AOAH AP5M1 APBA1 APCDD1 ARAP2 ARFGEF3 ARHGAP10 ARHGAP18 ARHGAP22 ARHGAP36 ARHGAP42 ARHGAP6 ARHGEF10L ARHGEF28 ARHGEF7 ARID1B ARID4A ARID5B ARL15 ARL6IP5 ARMC3 ARMH4 ARSK ASAP1 ASB11 ASIC2 ASTN1 ASTN2 ATG16L1 ATP10A ATP1A4 ATP2B2 ATP5F1C ATP7B ATP8A2 ATXN1 ATXN10 AXDND1 B3GAT2 BACH2 BANF2 BBS9 BCAT1 BCKDHB BCOR BICD1 BIRC3 BMPR1B BNC2 BPI BRINP3 BTBD16 BTK C10orf67 C12orf42 C14orf132 C1QTNF2 C1orf94 C4orf50 C9orf152 CA8 CABLES1 CACHD1 CACNA1E CACNB4 CADPS CAMK1D CAPSL CARMIL3 CASK CASQ2 CASZ1 CC2D2A CCBE1 CCDC149 CCDC88C CCDC93 CCNG2 CD300LG CD40LG CD82 CDCA7L CDH11 CDH13 CDH17 CDH19 CDH2 CDH22 CDH4 CDHR3 CDIN1 CDKAL1 CDYL CEBPZ CELF2 CELF4 CEP57L1 CERS6 CFAP61 CGNL1 CHAT CHD7 CHRM3 CHST11 CHST8 CHSY3 CIROZ CIRSR CLCN4 CLCN5 CLMN CLNK CLRN2 CLSTN2 CMIP CMKLR1 CNDP1 CNOT12 CNR1 CNTNAP5 COBL COG7 COIL COL12A1 COL13A1 COL15A1 COL22A1 COL25A1 COL27A1 COL4A1 COL4A6 COL6A3 CPS1 CREB5 CSGALNACT1 CSMD1 CSMD2 CSMD3 CSRNP3 CTNNA2 CTNND2 CTPS2 CUBN CUEDC1 CUL3 CUX1 CUX2 CYB5A CYRIB DAAM2 DAB1 DAB2IP DACH1 DAP DCC DCLK1 DCLK3 DENND2A DGKG DGKI DHRS3 DIAPH2 DIAPH3 DIPK1C DIXDC1 DLEC1 DLG2 DMD DNAAF11 DNAH11 DNAH7 DNAH9 DNAJC1 DOCK1 DOCK10 DOCK2 DOCK5 DOK5 DPP10 DPP6 DPYSL2 DRAM1 DRC11 DRGX DROSHA DSCAM DSCAML1 DSE DST DYSF E2F7 EBF1 EBNA1BP2 ECT2L EDAR EDIL3 EEF2K EEPD1 EFCAB3 EFHC2 EGFLAM EIF3E ELAPOR2 ELMO1 ELOVL6 ENOX1 ENOX2 ENPP2 ENPP6 EPHA4 EPHB1 EPHB6 ERBB4 ERC2 ERG ESR1 ESRRB ETV6 EVC EXOC4 FAM107B FAM124A FAM135B FAM13A FAM149A FAM171A1 FAM174B FAM184B FAM199X FAM3B FAM9B FARP1 FARS2 FBLN7 FBXL4 FBXO36 FECH FER1L6 FGD1 FHDC1 FHIP2A FHIT FHOD3 FIGN FLT1 FLT3 FMN1 FOSL2 FOXN3 FREM1 FRMD3 FRMD4A FRMD4B FRMPD3 FRMPD4 FRY FRYL FYB2 GABBR2 GABRG3 GALNT17 GALNT18 GALNT2 GALP GATB GBE1 GDF10 GDPD5 GFOD1 GFRA1 GGT1 GLDC GLI3 GLT1D1 GMDS GORASP2 GPA33 GPAT3 GPC3 GPC6 GPLD1 GPM6B GPR137B GPR158 GPT2 GRHL2 GRID2 GRIP1 GRK5 GRM8 GSDME GSG1L HABP2 HACE1 HDAC4 HDAC9 HECW2 HEG1 HERC4 HEXB HHAT HIPK2 HIVEP3 HK1 HK2 HLF HMGA2 HMGB1 HS3ST3B1 HS6ST2 HSPA12A HTRA1 ICE2 IFNLR1 IFT27 IGFBP7 IGSF21 IGSF3 IKZF1 IL1RAPL2 IMPG1 INMT INPP5D IQGAP2 IRAK3 IRF2 IRS1 ITGA8 ITPR2 IYD JADE2 JAG1 JAK1 JAKMIP2 JCAD KALRN KAZN KCNB2 KCND1 KCND2 KCND3 KCNH7 KCNIP1 KCNIP4 KCNJ15 KCNJ5 KCNK10 KCNQ1 KCNQ5 KCNU1 KCTD1 KDM4C KIAA1217 KIAA1328 KIF16B KIF2A KIF5C KIRREL3 KLHL1 KLHL2 KLHL29 KSR2 L3MBTL3 L3MBTL4 LAMA1 LAMA2 LAMB3 LAMP3 LBH LDB2 LEP LEPR LHFPL3 LHFPL6 LHX8 LIMCH1 LIPA LMO1 LMX1A LPP LRAT LRCH1 LRCH2 LRFN2 LRMDA LRP1B LRRC20 LRRC32 LSAMP LTBP1 LTO1 LYRM4 LYZL2 MACROD2 MAMLD1 MAOB MAP1B MAP3K13 MAP3K15 MAP3K21 MAP3K4 MAP3K8 MAPK4 MARCHF1 MASP1 MAST4 MB21D2 MBD5 MBP MCC MCUR1 MEAK7 MEGF10 MEIS1 MET METTL2A MFAP3 MGAT5 MGLL MICAL2 MID1 MLIP MLLT3 MME MMP2 MMP8 MPPED2 MSH3 MSI2 MTA3 MTCL1 MTIF2 MTMR1 MTSS1 MTUS1 MUC19 MYLK3 MYO10 MYO16 MYO5C MYOF MYOG NAALADL2 NADSYN1 NALF1 NALF2 NAV2 NAV3 NCALD NCAM1 NCK2 NCKAP5 NCOA2 NCOR2 NDRG1 NDUFA10 NEDD4L NFIA NFIB NHS NHSL2 NINL NKRF NLGN4X NLRP5 NLRP8 NOS1AP NPAS3 NPEPL1 NPHP1 NR2E1 NR5A2 NRG1 NRG3 NRP1 NRP2 NRSN1 NRXN3 NTM NTN1 NTNG1 NTNG2 NTRK2 NUAK1 NUDT7 NXF3 NXNL2 NYAP2 OCA2 OPCML OPHN1 OSBPL10 OSBPL1A OSBPL5 OTOG OTUD7A P2RX3 PACRG PAK5 PALLD PALM2AKAP2 PAPPA2 PAQR5 PARD3 PARD3B PASD1 PAX5 PCARE PCDH7 PCSK5 PCYT1B PDE10A PDE3A PDE4D PDGFD PDGFRB PDGFRL PDZD2 PDZRN3 PEBP4 PEPD PGBD5 PHEX PHKA1 PIK3C2G PIK3R5 PIP4K2A PIP5K1B PITPNM3 PKD1L1 PKP4 PLA2G4D PLA2G7 PLA2R1 PLAGL1 PLCG2 PLCH1 PLCH2 PLEKHG1 PLEKHG7 PLPP1 PLPP3 PLSCR2 PLXDC2 PLXNA1 PLXNA2 PLXNA4 PMP22 POLA1 POPDC1 PPFIA4 PPFIBP2 PPM1H PPP1R21 PPP2R2B PPP4R3B PRDM16 PRIMA1 PRKAG2 PRKAR2B PRKCA PRKCB PRKCE PRKG1 PRKN PRKX PRPS2 PRR5L PSAT1 PSD3 PTGFRN PTK2B PTPN14 PTPRD PTPRE PTPRG PTPRK PTPRO PTPRT PUDP PWWP3B RAB11FIP4 RAI2 RAMP1 RARB RASGEF1B RASGRF2 RBFOX1 RCAN2 RFX8 RGS17 RGS6 RIMBP2 RIMS1 RIMS4 RIN2 RIN3 RIPK4 RNF144A RNF152 ROBO2 RORA RP1L1 RPH3A RPS6KA2 RRBP1 RSU1 RUFY4 RUNX2 RYR2 S100Z SAMD12 SASH1 SCD5 SCML4 SDK1 SEM1 SEMA3C SEMA3E SEMA5A SEPTIN6 SETBP1 SGCD SGCZ SGK1 SGMS1 SH2D4A SH3BP4 SH3RF2 SH3RF3 SH3TC1 SHANK2 SHC3 SHROOM2 SHROOM3 SIAH1 SIGLEC12 SIRPA SKAP2 SLAMF8 SLC12A1 SLC14A2 SLC15A1 SLC17A1 SLC23A2 SLC24A2 SLC24A3 SLC24A4 SLC25A13 SLC25A26 SLC25A43 SLC26A5 SLC26A7 SLC2A9 SLC35F3 SLC36A3 SLC6A11 SLC6A6 SLC7A1 SLC7A13 SLC9A4 SLC9A7 SLC9A9 SLIT1 SLIT3 SLX4IP SMARCA2 SMCO4 SMOC2 SNTB1 SNTG1 SNX29 SNX31 SORCS1 SORCS2 SPHKAP SPIDR SPIN1 SPMIP7 SPOCK1 SPTB SRGAP1 SSPN SSUH2 ST18 ST3GAL6 ST6GAL2 ST6GALNAC3 ST8SIA2 STARD8 STEAP1B STK32B STK39 STMN4 STON2 STRA8 STS STX18 STX8 STYK1 SULF1 SVIL SVOPL SYK SYNDIG1 SYNE1 SYNE3 SYT13 TAB3 TACC2 TAFA4 TANC1 TBC1D1 TBC1D4 TBC1D8 TBL1X TBXAS1 TCERG1L TCF7L1 TCF7L2 TENM1 TENM2 TENM3 TENM4 TFCP2L1 TG TGFBR3 THRB TIAM1 TIAM2 TLE1 TLE4 TMEM100 TMEM132B TMEM132C TMEM132D TMEM150C TMEM171 TMEM213 TMEM63C TMEM67 TMOD2 TMTC2 TNFRSF11A TNIK TNIP1 TNN TNS3 TOX2 TOX3 TPD52L1 TPK1 TPRG1 TRAM2 TRAPPC9 TRIB2 TRPC5 TRPM3 TRPM6 TSC22D3 TSHZ1 TSHZ2 TSHZ3 TSNARE1 TSPAN13 TSPAN18 TSPEAR TSPOAP1 TTC12 TTC39C TTC6 TTC7A TTN TUBA3E UBE2A UMODL1 UNC5A UNC5D UNC79 URB2 USP46 UTRN VANGL1 VAV3 VIT VPS13B VPS8 VSTM4 VTA1 VTI1A WHRN WIZ WWC1 WWC3 WWOX XKR6 XYLT1 YBX3 ZAP70 ZBTB16 ZBTB20 ZBTB7C ZDHHC2 ZDHHC3 ZFAT ZFHX3 ZFPM2 ZMAT3 ZMAT4 ZMYND8 ZNF236 ZNF248 ZNF366 ZNF385B ZNF385D ZNF407 ZNF423 ZNF467 ZNF536 ZNF608

Column: mmc5.xlsx-DMRs_4Cvs1C-Unnamed_13
Genes (113): ACKR1 ACTA2 ADGRF5 AMMECR1 ANK3 ANKDD1B ARID4A ARMC3 ATP10A ATP7B B3GALT5 BTBD16 BTK CC2D2A CCDC149 CD82 CIRSR CMIP CNKSR3 CNOT12 CSMD2 CUEDC1 CUL3 DCLK3 DGKG DRAM1 DROSHA E2F7 ELAPOR2 ELF3 EPHB6 ESRRB ETV6 FAM174B FAM199X FAM3B FBXO9 FGGY FLT3 FRMD3 FYB2 GABBR2 GATB GGT1 GLDC GLI3 GPM6B GRK5 HDAC8 HLA-DMB IFT27 INSYN2A JADE2 JAG1 JAKMIP2 KCND1 KIF5C KLRK1 L3MBTL4 LRRC32 MASP1 MCC MYO10 MYO5C MYOG NEDD4L NFIB NHSL2 NLRP8 NPEPL1 NXF3 PCARE PDE11A PIK3R5 PIP4K2A PITPNM3 PLCG2 PRKCB PSD3 RASGRF2 RIPPLY1 RNF152 RRBP1 RUFY4 SEMA3E SGK1 SH2D4A SH3TC1 SIGLEC12 SLAMF8 SLC17A1 SLC43A3 SPTB SSUH2 SULF1 TACC2 TANC1 TBC1D3H TLE1 TNIP1 TNN TSPOAP1 VTCN1 WIPF1 WWC1 YBX3 ZAP70 ZBTB16 ZBTB20 ZDHHC3 ZNF385B ZNF395 ZNF423

Column: mmc5.xlsx-DMRs_Undiffvs1C-Unnamed_11
Genes (743): ABHD12 ACAP2 ACO2 ACTN4 ACTR3B ADAM10 ADARB1 ADCY2 ADCY4 ADCY9 ADD2 ADGRE2 ADK ADPGK AFAP1 AFF1 AFF3 AGAP1 AGFG1 AGO2 AGPAT3 AHI1 AKIRIN2 ALDH1A3 ALK ANAPC5 ANKDD1A ANP32A AP1G1 AP4S1 APOLD1 APOO APTX ARHGAP25 ARHGAP26 ARHGAP27 ARHGAP42 ARID2 ARID4B ARID5B ARMC3 ARMCX2 ARSF ASAP2 ASCC1 ASIC2 ASXL1 ASXL2 ATP11A ATP11C ATP2A2 ATP9A ATXN1 AUTS2 B3GNT2 BAHCC1 BANP BBS9 BCAS3 BCORL1 BDP1 BEND4 BICRAL BLVRA BMS1 BOD1L1 BORCS5 BRAF BRD10 BRD4 BRS3 BSND BTBD2 C16orf95 C19orf18 C1orf159 C2orf76 CA6 CACNA1A CACNA1B CACNA1D CACNA1G CACNG3 CAD CALN1 CAMK1D CAMK2G CAMSAP1 CAP2 CCDC14 CCDC146 CCDC15 CCDC3 CCDC42 CCDC57 CD163 CDC14B CDC42BPA CDC42BPB CDH13 CDH26 CDK14 CDKAL1 CDS2 CELF1 CELF2 CELSR1 CENPP CEP128 CEP192 CEPT1 CERS3 CFAP263 CFAP46 CHD1 CHD8 CHFR CHRM3 CHRNA7 CHRNE CLCN3 CLEC16A CLPB CLSTN2 CLVS1 CMTM8 CNNM4 CNOT9 CNTN4 CNTNAP2 COBLL1 COL5A1 COMMD10 COX7B CPLX1 CPT1A CRACR2A CREB5 CRIM1 CRLF3 CRYBG1 CSGALNACT1 CSMD1 CTDP1 CTDSPL2 CTIF CTNNA2 CTNNB1 CUX1 CXADR CYFIP1 CYFIP2 CYP3A43 DCAF1 DCTN4 DDB1 DDX31 DEAF1 DENND10 DENND1A DENND3 DENND5A DEPTOR DGLUCY DIDO1 DIP2C DLGAP2 DLGAP5 DLST DMD DMRT1 DNAAF1 DNAH11 DNAJC5 DOCK1 DOCK5 DOCK9 DOT1L DPP10 DPP6 DPP9 DPY19L1 DSCAM DTNB DYM EAPP EBF1 EBF3 ECE1 EDEM1 EEIG2 EFCAB9 EFHC2 EFR3B EFS EGLN3 EIF2D EIF3A EIF4G3 ELMO1 ELOVL4 EMC1 EML4 ENTHD1 ENTPD4 ENTREP2 EPS15 ERC1 ERC2 ERCC6 ERI3 ESR1 ESRRG EVI5 EWSR1 EXD3 EXOSC7 EYA2 EZR FAF1 FAM114A1 FAM168B FAM193A FAM78A FANCA FANCC FANCD2 FAT1 FBN1 FBP1 FBXL17 FBXL20 FBXO42 FBXW11 FBXW4 FCN2 FEM1B FGD3 FGF21 FGF9 FGFR2 FHIP2A FMN1 FNBP1 FNIP2 FOSL2 FOXB1 FOXK2 FREM2 FRMD4A FTO FUZ FZD5 GABBR2 GAL3ST1 GALC GALNS GALNT18 GALNT2 GATAD2A GCN1 GDPD1 GMFB GNAI1 GNAL GNG7 GNL2 GOLGA4 GOLM1 GPC6 GPR137B GRAMD1B GRAMD4 GRID2 GRIK4 GRK5 HCN2 HDLBP HERPUD1 HIC2 HIRA HIVEP3 HNRNPC HNRNPM HS3ST2 HTR2C HTRA1 IFFO1 IFT140 IGF1R IGF2R IGSF3 IKBKE ING5 INO80 INPP5A INSIG1 INTS14 INTS15 INTS6L INTS8 IPO11 IPO7 IPO8 IQGAP1 IRAG1 ISG15 ITCH ITGB1BP1 ITPKC JAZF1 KANSL1 KATNBL1 KCNIP4 KDM2B KDM4C KIAA1217 KIAA1328 KIAA1549L KIAA1958 KIF13A KIF14 KIF15 KIF1B KIF3B KIF6 KLHDC10 KLHL29 KLHL36 KLK11 KNTC1 KSR2 L3MBTL3 L3MBTL4 LAMA5 LARP4B LCOR LDHC LEPR LGALS3BP LHFPL6 LIMA1 LINGO1 LMF1 LMX1B LRP1B LRRFIP2 LRRK1 LRRTM4 LTBP1 LYAR MACF1 MAML2 MAML3 MAMLD1 MAP3K4 MAP4 MAPK1IP1L MAPKAP1 MARCHF6 MARK3 MAST4 MAT2B MCTP1 MED14 MED27 MEGF11 MEGF9 MEIS3 MET METAP1D METTL16 METTL8 MFF MFHAS1 MGAT3 MGAT4A MGST3 MIA2 MICU2 MIDEAS MLLT1 MPRIP MRC2 MROH1 MRPS31 MTDH MTHFD1L MTMR12 MTMR14 MTRES1 MTUS2 MYH11 MYLK4 MYMK MYO18A MYO18B MYO1H NAA15 NAALADL2 NACC2 NADSYN1 NAP1L4 NCALD NCK2 NDUFAF6 NFIB NFIC NLGN1 NLRC4 NLRC5 NLRP12 NLRP2 NME9 NOS1 NPAS2 NPAS3 NR1D2 NRBF2 NRDC NRG1 NRIP1 NRXN3 NSD1 NSF NSMAF NT5C2 NTRK2 NUDCD3 NUP50 NXN OCLN ODC1 OGDH OLA1 OPA3 OR7C1 ORC1 OSTM1 PAFAH1B1 PALM PANK2 PARD3 PARP16 PARS2 PASK PBX3 PCBD2 PCCA PCCB PCGF3 PCGF6 PCMT1 PDE8A PDIA4 PDSS2 PDZD2 PEPD PFKL PHF13 PHF20 PHF8 PHLPP1 PITPNA PKNOX1 PLAUR PLCB1 PLCB4 PLVAP PLXDC1 PMAIP1 PNPT1 PODXL POLA1 POM121 POM121C POR PPP2R2D PRDM10 PRDM16 PRDM2 PRKCB PRKCE PRKCH PRKN PRR14L PRRC2B PRTFDC1 PRUNE2 PRXL2A PSAP PSEN1 PTK2B PTPN11 PTPN14 PTPN21 PTPRD PTPRM PTPRN2 PTPRO PTPRS PUM1 PUS1 RAB11A RAB2B RAB3IP RACGAP1 RAD21 RAD21L1 RAD23B RAD9A RALGAPA1 RANBP3 RAP1GAP2 RASA3 RASL12 RBBP5 RBCK1 RBFOX1 RBL1 RBM33 RBM6 RBMS1 RBPMS RCAN1 RCOR1 RDH13 RDX RELN RERE RGS7 RGS9 RIC3 RIMBP2 RINL RMI2 RNF8 RNGTT RORA RORB RP1 RPTOR RTN4RL1 RUBCN RUNX1 RYR3 SALL4 SAMHD1 SAP130 SAXO1 SCAI SDK1 SEMA6D SEPTIN2 SERPINE2 SFI1 SGMS1 SH3TC1 SHANK2 SHISAL1 SHROOM2 SIL1 SIN3A SKI SLC19A1 SLC1A6 SLC22A14 SLC22A15 SLC25A17 SLC30A6 SLC35D2 SLC35F2 SLC39A4 SLC39A9 SLC47A1 SLC5A10 SLC66A2 SLC6A18 SLC7A2 SLC9A3 SLC9A6 SLC9A8 SMAD3 SMG6 SMURF1 SMYD4 SNRPA1 SNTB2 SNX18 SNX25 SORCS3 SOS1 SOX6 SPATA6L SPG7 SPSB1 SRP9 SSU72 ST3GAL4 STAM STARD7 STIM1 STK24 STK32A STOX2 STRBP STX7 STX8 STXBP1 SUPV3L1 SUSD4 SVIL SYNE2 SYNRG SYT2 TAF3 TAOK1 TBC1D1 TBC1D22A TBC1D31 TBC1D5 TBC1D9 TBCD TBK1 TBPL2 TBX5 TCF3 TCF4 TCF7L2 TCTN2 TEAD1 TENT4A TERF2 TET1 TET3 TFAP2E TFDP2 TGFBRAP1 THADA TIAM1 TIMP2 TJP1 TMC2 TMEM120B TMEM132D TMEM50A TNRC18 TNRC6B TNRC6C TOP1MT TOP2B TOX TP73 TPTE2 TRAK1 TRAPPC10 TRAPPC9 TRIM3 TRIO TRIT1 TRPS1 TSPAN15 TTLL9 TTYH2 TUBGCP3 TUT4 TUT7 TXLNG TXNDC12 TXNRD2 TYW1 UBAP2 UBE3D UBR4 UGGT1 UNC13C UNK UQCC1 USP12 USP13 USP32 USP42 USP43 UTP20 VASP VAT1L VEZT VPS53 VPS8 WAC WAPL WDR7 WIPF2 WTIP WWC3 XKR6 XPNPEP3 XPO1 XPO7 YAE1 YPEL2 YRDC YWHAE ZBED4 ZBTB18 ZBTB24 ZBTB34 ZBTB40 ZBTB7C ZC3H18 ZC3H4 ZC3HAV1 ZDHHC14 ZDHHC21 ZDHHC23 ZDHHC7 ZFHX3 ZFR ZFYVE26 ZFYVE9 ZHX3 ZIC3 ZMIZ1 ZMYM2 ZNF19 ZNF250 ZNF28 ZNF322 ZNF333 ZNF385D ZNF423 ZNF439 ZNF511-PRAP1 ZNF516 ZNF57 ZNF627 ZNF638 ZNF783 ZNF786 ZNF827 ZNRF1 ZSWIM5 ZZEF1
